Paper: PMC4444211
Gene lists read by software from the paper's tables and supplementary files (Rummagene). Names were converted to human gene symbols, whatever the organism studied; row order is not kept.

Column: pone.0127280.s010.docx-0-1
Caption: **S7 Table**  Heteroplasmic variants in the DLPFC were mainly clustered in the D-Loop region.(DOCX)  Click here for additional data file
Genes (9): MT-ND5, MT-ND3, MT-ND2, MT-ATP6, MT-CYB, MT-CO3, MT-ND4, MT-ATP8, MT-CO1

Column: pone.0127280.s007.docx-0-Gene
Caption: **S4 Table**  Total number of non-synonymous mtDNA homoplasmic sequence substitutions in 65 DLPFC samples.(DOCX)  Click here for additional data file
Genes (12): MT-CO3, MT-ND6, MT-ATP6, MT-ND2, MT-ATP8, MT-CO1, MT-ND3, MT-ND4, MT-CYB, MT-ND5, MT-CO2, MT-ND1
